Paper: PMC7297810
Gene lists read by software from the paper's tables and supplementary files (Rummagene). Names were converted to human gene symbols, whatever the organism studied; row order is not kept.

Column: 41598_2020_Article_66847.nxml--Hub_gene
Caption: in another database TCGA to confirm the outcomes. The outcomes were summarized in Table **2**  Validation of the hub genes in TCGA databaseHypomethylation/high-expressionKIF14CDK1AURKAHypermethylation/low-expressionLCN2TGM1DSG1
Genes (6): AURKA CDK1 DSG1 KIF14 LCN2 TGM1
